Source: Rummagene, which extracts columns of genes from supplementary tables. Genes are given as human symbols even where the study used another organism, and not in the table's order.

Genes (1287): PFDN5, AHR, ATF3, MRPL12, ITGA2, OCLN, ADH1B, EGR2, SCAF11, CYC1, NME1, NAT14, CMBL, PAFAH1B3, PGM2L1, KRT13, PGD, HPGD, TNFSF10, FA2H, FAAP20, RBM47, DDX6, EFNA1, SORL1, EFNA5, SNRNP25, NR4A3, PLA2G12A, CRLS1, DPYSL2, PYHIN1, FLI1, GSTP1, DCN, MAGOH, RPS27A, NPTN, MAF, PMEPA1, SULT2B1, KIF22, EPCAM, HM13, PDE3B, SPI1, PRDX6, CTBP1, CSTA, MSMO1, IMPDH2, CPD, APH1A, GOLM1, NTPCR, TNFRSF18, TJP2, SAT1, GRB2, HSPD1, CYP1B1, LPGAT1, BCL9L, PRKCZ, MRPS16, SLC25A39, LPCAT1, LCP2, CALM2, IFI6, PRSS2, STUB1, CST3, ACP1, PLAC8, RPL36A, LIMCH1, TAF7, PSIP1, PHLDA2, PTPRC, SLA2, ACBD3, RBM38, CSTB, MRPL24, CELF1, ITM2C, DPM2, SH3BGRL, CHI3L1, SRD5A1, TCF7, NAPRT, RPN2, WWTR1, CERS6, GADD45B, ALDH3B1, THRAP3, MALSU1, TXK, CSNK1A1, ADGRF5, CST7, TMED2, UQCC2, PRKCB, POP7, COL1A1, BOK, PKIB, NDUFB7, PRMT9, TRIM56, SLC9D1, CREM, POLD2, PITX1, SF3B6, NFIC, IKZF1, TMEM98, CCT5, CCT6A, CCND1, CHST15, MT-ND2, MRPL14, LSM5, XRCC6, CSNK1E, AGRN, KRT17, SUDS3, UBB, WFDC2, NANS, HES1, ACTR3, DUS1L, ECHS1, HEXA, LIF, PPP1R14B, CCL5, MED4, ONECUT3, BACE2, CFLAR, RPL17, SMPDL3B, EPHX1, CIB1, CLCF1, PRDX2, CBR1, ADIPOR1, BOD1, SON, HSD17B12, FADS1, CTBP2, GCSH, MGST1, CRABP2, CERS2, F3, SELENBP1, B3GNT7, PARD3, CDKN2D, DDB1, IDI1, RPL24, INHBA, NDUFB9, RBMX, CREB3L1, SDC4, ITM2B, IKZF3, DHRS3, PRDM1, RTN4, RPL26, TYROBP, PIM1, PIM2, LRP5, NKX2-1, GNPTAB, RPA2, DVL1, RRBP1, C4BPA, IRX2, BUD31, TXNRD1, CTSB, ATP1B3, RAP1A, UXT, HDLBP, RPL34, ITGAM, KLF4, RPS3A, NUCKS1, PHF20, MT-ND5, CALM1, FABP4, MRPL37, OLR1, RUNX1, PSENEN, ACSL5, VKORC1, PTGR1, RAMP1, DCK, LGALS3, EIF4A2, PDGFA, IRF9, KMT2E, RPS25, NDUFC2, PTMS, TRPM8, ARID5B, CHST11, CD19, MTCH1, CD4, ALOX5AP, SDR16C5, EIF3G, PKM, SERTAD1, TIPARP, CCR7, TWF1, ELF3, PAIP2, NCOR2, GALNT12, SLC35C1, EIF6, VGLL4, ITGB8, CD3E, ST3GAL4, RPL18, TEAD1, PROM2, PLPP2, SAMHD1, TSEN34, CCNH, CNOT6L, ZNF503, SRSF3, ZFAND2A, HSPB1, MAPK3, SNRPG, LAP3, ETFB, PLXNB2, AGER, FNIP2, DUSP6, EXOSC4, PTGS2, PXDN, RPL32, PLEK, CUX1, IER3, TRPT1, GDE1, SGPP2, GGA1, SPINT1, CBX1, RBM39, SORD, SGMS2, ZEB2, ENY2, GSTO1, HSF1, DAB2, GNAQ, GPRC5A, FOXP1, ZDHHC4, CCT2, MGAT4A, SRD5A3, MACC1, MID1IP1, YBX1, EEF1A1, RPP25, FAM20A, RPA3, S100A10, BCL2, UCP2, CADM1, TRAF4, PLCG2, EIF2S2, DHCR24, CARHSP1, SMAD5, ENTPD1, ST6GALNAC1, PPHLN1, GSTO2, ATP1B1, RPS2, MRPL20, PNKD, SMCHD1, MRPL3, CHST12, HSPA5, SLC25A37, RUNX3, IRF1, PCGF2, PYCR1, LIPA, PDE4B, CD47, TUSC3, PDCD6, EIF3L, ERRFI1, GLS, FYN, PPA1, SRSF2, TPD52L2, NTHL1, SMARCD2, CD300A, FOXA1, KLF5, MRPS15, NR2F2, CAMK2N1, KCNAB2, UPP1, COXFA4, IFT57, AREG, MMP28, SCD, GSPT1, GZMB, NHP2, GRN, SLC4A2, RPL27A, AGPAT3, SOD1, CD6, TCF4, SLC5A3, POU2F2, S100A11, PERP, TP53I3, WDR45B, VIM, MPHOSPH8, PTOV1, NAAA, UBE2S, MT-ND1, MAP2K2, NDUFA2, LYPLA1, SFN, EIF3F, RDX, ATM, IPO7, ATP11A, RPL9, ALDH1A1, MPST, MBP, ROCK1, IRF2BPL, CALM3, EEF1D, QPRT, EREG, LPIN2, ITM2A, INTS1, HYAL2, LILRB4, MACROD1, CDKN2A, PHF14, MAFB, GPCPD1, HRAS, CH25H, ARID5A, SSRP1, TPP1, ZNF593, CLDN4, AKNA, BCL7C, TM7SF2, HNRNPM, NCOR1, LBH, TMEM150A, ITPKC, LITAF, DAZAP2, CCDC85B, CTDSP2, NCF1, ARL6IP4, ITGB2, SAMSN1, BGN, RPL11, GATA3, KDR, JUP, RBPMS, ABHD11, RPLP2, YBX3, STAT4, WWC1, DDAH1, ITGAV, EGFR, RAD23B, HDGF, AFMID, CD27, BAX, GLUL, ATG101, ADI1, SMURF1, TYMP, RPL35A, COL1A2, NR3C1, RAB1A, IRAK1, SF3B5, MEX3D, HLA-DRB1, SOD2, COX17, RBFOX2, RPS19, ANXA2, MARK2, RPS17, CTNNB1, ROMO1, GAMT, SLCO3A1, UQCRC1, MRPL21, IFNG, ESRP1, ATP6AP2, COX5B, CDC34, CHCHD2, PCSK1N, TUSC2, NDUFB2, SFTPB, TFAP2A, CYFIP2, FBXO2, LAPTM5, AZIN1, UQCRQ, RPS15A, SMUG1, AHCYL1, IRX3, C9orf78, DAP, KDM2A, MPG, DDIT4, GAS6, HP, SBNO2, NME3, DYNLL1, GNAI3, ICMT, NME4, SLPI, FASTK, FOXN3, OSM, ADGRF1, BANK1, ISG15, ENO1, CAPRIN1, EIF2AK4, ATG12, MYLIP, SRSF5, PTK2, ETV1, PDXK, TFCP2L1, RNF187, COX6B1, GTF2I, MRPS33, TRIM2, MFAP4, RPLP0, COX6A1, GALNT1, PPT1, PAM, LIPH, EIF3D, MBOAT2, GALNT5, TMEM14A, CNOT12, RPS6, VDR, ITPR3, BOLA3, CCND2, ID1, DAG1, MIF, MAP3K13, MESP1, HTATIP2, SDCBP, RASSF5, SERPINH1, LAPTM4B, NDUFAB1, VDAC2, IER5, IMPA2, AIF1, TALDO1, S100A9, HSPA1B, PKN1, ANXA3, BCAT1, BLVRA, NFE2L3, PAICS, APOC1, BTG2, LDLR, ARF4, RDH10, SOX9, SIX1, MPP1, SPIB, TNFAIP3, FABP5, MARCO, PLPP5, CD40LG, WAS, LIMS1, ASL, XCL1, SLC16A9, ITGA1, JMJD8, NUPR1, ADAM15, ABCG1, SWI5, B4GALT1, CCNG2, PFN2, UQCRC2, OLA1, EIF3K, RBM25, RPS23, CCND3, PLEC, NOL3, LAGE3, TOM1L1, COX5A, TNF, ADIRF, PTPN6, N4BP2L2, SGPL1, TLE2, CLTC, TFPI, TAF10, DPY19L1, IK, TRIM22, UBE2C, RHOG, CCR6, TRIM8, RPL8, CD44, PTGES2, SLC52A2, LDLRAD4, ZFP36, BNIP3, PRDX5, ZDHHC9, COA3, DPP4, MRPS34, SLC6A8, MSN, PDE4C, TRAT1, TCL1A, C4BPB, RBM3, FDPS, LSM4, FOXJ1, MRPL57, KLF6, EBPL, DNAJB1, MRPL55, DDHD1, GOLGA7B, NDUFS4, CDA, MGAT4B, UBE2N, TBC1D16, PTPN22, PNRC1, ACTB, ECE1, CTSL, PPCS, RPL38, FASN, GCLC, YWHAZ, MANBAL, CDKN1B, B4GALT5, PHF1, MMP7, FGFR2, EBNA1BP2, GLRX3, MAGED1, ATP6V0B, NECAB3, EIF2AK1, SMAD1, TRMT112, BAD, TK1, RPL6, MRPL11, TLE4, C1GALT1, NQO1, SQSTM1, MICAL2, PRDX1, ALOX5, PPP1R2, NF1, SLC75A1, CD74, SHC1, TREM2, ETS1, RPS20, ELF1, RPS28, PPIA, PTS, PCBD1, ACTN4, GGCT, ATP2B1, CALR, PATL2, RPS27, SORBS3, ASPH, CHPF, SYF2, NCOA7, AIDA, PIK3IP1, PNPLA2, CAPN1, NNMT, GLRX5, SRSF7, ERBB2, CAMK4, FUS, TNFRSF14, PNN, METTL5, FOXA2, G6PD, TNFRSF1A, TMEM165, MRPS25, PAIP1, TMSB4X, SFTPD, HACD3, GSTK1, CHID1, COX8A, FLOT1, PRPF38B, SH3YL1, HSP90AA1, ABCA7, LYL1, CYB5A, SNRPD2, FAU, GADD45GIP1, LYAR, SPINT2, ZMIZ2, CSK, ALDOA, PRSS22, CARD8, LYN, NPC2, NDUFB10, RNF168, TXNIP, CYB561, MRPS23, STK11, CP, CEBPB, MDFIC, UGDH, RBM4, PMVK, SPINK5, DPYSL3, ENSA, GFPT1, MRPS26, CBX4, IGFBP4, PPP1CB, P4HA2, RBBP8, RPS10, VKORC1L1, MRPS12, EIF4G1, ATP1A1, SSU72, ATP2A2, HSBP1L1, RPS12, BATF, SLC7A7, RPN1, ALDH2, UQCC3, NR4A2, RARRES2, NDUFS8, GPNMB, OSBPL8, MORF4L2, PREX1, CWF19L2, PGRMC1, PUM1, RALY, MCTS1, RAD23A, NPEPPS, BTK, MGLL, GPX1, POLR2L, DNPH1, SQLE, SRP9, ECI1, TNIP1, MAOA, CD84, PLAT, NFKBIA, CSF1, PON3, HMG20B, MDM2, BCR, CXXC5, ZDHHC12, LMNA, GANAB, BEX4, VDAC1, APRT, AHCY, ATN1, MYO6, SAMD4B, ABHD12, MYDGF, TXN, MRPL36, GALNT10, ISG20, PIK3R1, DDX3X, BCAP31, APP, GALNT2, FCGR1A, KRAS, IGF2, CEBPD, SERPINA1, SERPINB9, STOML2, ERBB3, EIF4G2, COX4I1, YES1, IRF8, SNRPN, EDF1, GZMA, AKAP13, HYI, HSPE1, INPP5D, SCRIB, YWHAG, B4GALT2, ZNF706, CDC37, MRPL51, HCLS1, RPS6KA3, PGP, CYBA, STK4, ANGPTL4, ASS1, CPE, TMEM14C, CANT1, RPL3, GPBP1, GUK1, BCL11B, SCARB2, SNRPD1, MRPL33, RPL23A, MBOAT7, FBP1, ATRAID, AP3D1, TSTD1, AMD1, SLC44A1, MRPL17, SLC39A4, UGCG, GOLPH3, NRIP1, RPL36AL, SNRPE, MRPS6, EPHB4, ABCC3, HINT2, CTSC, PSME1, FGR, IL7R, CBX3, MYADM, RPS29, SRSF9, PRNP, COX6C, GLIS2, JTB, PRDM2, SPOCK2, GPX3, RGCC, MLEC, LPL, SOX4, KITLG, NDUFS6, NPM3, NABP2, COXFA4L2, MRPL4, SLC44A4, UQCRH, SPDEF, ACP5, GRHPR, DHX36, NDUFV2, MIDN, HOPX, TRA2B, MRPL13, BOP1, PTTG1IP, ZNHIT1, ZFP36L1, DTYMK, NCF2, TXNL4A, POR, PDCD4, PACSIN3, NFE2L1, CCNO, NT5C3B, TSR3, REPIN1, PKP3, REXO2, RALBP1, PCYOX1, GAPDH, SPR, SMAD3, INHBB, HSBP1, SF1, LDHA, CIRBP, SLC16A3, SERPINB1, SHB, FHL2, CTSD, KDM5B, A2M, C3, DBNDD1, PLOD2, SNF8, MED24, ELK3, IL6ST, SLC12A7, ZC3HAV1, PARK7, LMO7, TCEA1, SSBP1, WFDC3, TNFRSF10B, EHF, LTF, PFDN4, BAG3, SCGB1A1, UBA52, CHCHD1, DDR1, CLIC1, CHKA, TACC1, HGS, LEF1, SPTSSA, RORA, EZR, SET, TFF3, CIRSR, IDH1, OAZ1, GPAA1, TGIF1, B3GNT3, TTYH3, AK1, TAOK3, PDLIM1, TRIM29, DNAJC10, BUB3, BIRC3, CST6, CLU, SLC2A3, RBL2, CARD16, CKB, MT-CO2, AHCYL2, MRPL41, TRIM28, EPHA2, NLRP1, MAGEH1, DCUN1D5, TOP1, PRDX4, LCK, DNAJB6, DNAJC3, NR2F6, ATF6B, HPGDS, HACD4, SLIRP, TFRC, CAST, FUT3, CETN2, TBL1XR1, XIAP, RNMT, TPI1, MTDH, MRPL32, HSPG2, GRHL1, CCDC88A, CPA3, MFNG, NDUFC1, SLCO2B1, NCKAP1L, RAC2, MT-ATP6, IGFBP3, DRAP1, LARP1, CDC42, CD24, POLR2I, PDCD5, GOLGA2, TNFAIP8, PTK6, PFDN2, RTN3, CSF1R, ID2, CSRNP1, MBNL2, BZW2, ABHD17C, EIF4A1, NUDT8, RPS26, ARID4B, AKR1C2, HNRNPA1, AGPAT2, NXN, GPX4, TGFB1, PLAU, RPS4X, TNFRSF1B, JUND, BCLAF1, PRMT1, MCM7, GPC1, CD86, PARM1, YAP1, TMEM14B, RPL4, MEF2C, PLAUR, FIS1, GSTA4, RPL31, EIF3B, VSIG2, CREB3L2, FN1, AKT1, FOLR1, CAPN2, MAFG, RAB1B, ATF4, C5AR1, OASL, GALNT3, RPL12, PDXDC1, PLBD1, PPP1R13L, POLDIP2, PIAS1, GALNT14, RBPJ, CES1, PTGDS, RGS2, RAC1, HVCN1, RPS13, DDX5, MDH2, CYB5R1, MDK, SLC39A1, PPP1R35, GIMAP7, ZFP36L2, NFIB, JUNB, HMGB1, MAFK, MUC1, GALNT6, DCTPP1, SNX3, PLEKHJ1, SATB1, CCNY, RPL41, NDUFB4, SRM, PPP4C, RPL5, CHP1, CTSS, PGLS, ELOVL5, ADAM9, SERPINF1, PAWR, UHMK1, HNRNPAB, MT-ND4, CD28, GADD45A, IFI27, EMP2, EDN1, TRIB1, HMGB3, CNBP, RPL21, OSTC, TMEM258, SLC38A1, ESRRA, NEMF, CCNJL, CDH1, PRELID1, MORF4L1, AK2, SPRED2, SLC35B1, C1QBP, HNRNPA0, MET, TKT, IL1B, PSAP, RPL26L1, PECAM1, SPINK1, NCF4, LAT, SUMO2, GIPC1, CDK4, LGR4, SLC11A1, PABPC1, CDS1, ST3GAL1, MAPKAPK2, SOCS1, MVP, CDH3, TNFRSF4, CLDN3, APOBEC3G, HNRNPD, SLC2A1, EIF4EBP1, EGR1, CAMTA1, EGLN3, ABHD2, WASL, F12, SLC25A5, GDF15, LYPLA2, PPP1R1B, AKT1S1, FBLN1, AQP1, APLP2, IGFBP7, LMO3, CNOT2, SPP1, HMGA1, SF3B1, SKAP1, HS3ST1, HINT1, AURKAIP1, RPL10A, WTAP, ERO1A, BLVRB, RPS15, ARRB2, HMGB2, PIP4K2A, PCF11, MTA1, HMGN1, MMAB, GALE, S100A8, P4HB, VEGFA, MKNK2, CYBB, FUOM, MRPS21, CTNNBIP1, TANK, YWHAE, STAT3
Column: 12967_2024_5138_MOESM2_ESM.xlsx-Table_S3-Table_S3_MMR_gene_list

Genes (299): UBE2C, PHF14, OLA1, PLEK, MDH2, XRCC6, LDHA, HYI, CHKA, MCM7, TPI1, AGRN, HSPD1, SNRPD2, VDAC2, IGFBP3, PDCD5, CTBP2, LMNA, SFTPB, DPYSL2, KITLG, KLF5, ST3GAL4, PDE4B, CAMTA1, EIF3B, TRIM2, PECAM1, ATP2B1, MEF2C, ID2, PLBD1, EFNA5, PHLDA2, GDF15, PIM2, COL1A2, PITX1, IKZF3, MSMO1, PYHIN1, GCLC, BEX4, PLAUR, HNRNPAB, OCLN, TK1, LPL, ACTN4, PFDN2, ZEB2, SOD1, CD74, LIMCH1, NECAB3, PKP3, PTGDS, CCDC85B, S100A11, NLRP1, NKX2-1, MFAP4, COX5A, CD27, CD47, B4GALT1, C4BPA, EGR2, ITPKC, PPIA, SHC1, NCKAP1L, NME1, CD84, SPIB, CD3E, FLI1, ITGA2, GOLM1, NUPR1, PLCG2, A2M, CAMK2N1, PIK3IP1, TNFRSF14, SERPINH1, PTPRC, COL1A1, PAFAH1B3, CD6, SFTPD, PRKCZ, GNAI3, PRDM2, YWHAZ, FA2H, PERP, FDPS, IER3, IL6ST, GALNT14, PMEPA1, SLC2A1, LBH, PGD, LGR4, SCGB1A1, EREG, EPHX1, PPP1R13L, DDB1, BZW2, CCT5, TCL1A, HOPX, KRAS, CHST11, CARHSP1, EMP2, SIX1, CCR7, FGR, FYN, AK2, CD40LG, CARD8, CYFIP2, YES1, SORL1, CADM1, TRAT1, ADH1B, SATB1, CEBPB, METTL5, TNFRSF1A, RBL2, MAFK, CH25H, NFIB, CDA, ENO1, MRPL11, BUB3, WFDC2, BTG2, IKZF1, TGIF1, HDGF, SOX9, TFAP2A, MIF, GPC1, EIF6, MYLIP, DPY19L1, CSNK1E, LMO3, RBPMS, ACTB, PLOD2, CCND2, ASPH, PAICS, KCNAB2, MRPS12, ETV1, SQLE, RPP25, PLEC, CIRBP, HTATIP2, BIRC3, ACSL5, MRPL13, LSM5, COX8A, ENTPD1, CHCHD2, ARRB2, ALDOA, CBX3, CYB5R1, PTPN6, RAD23A, MRPL12, SET, HCLS1, RBM39, POLD2, CD19, HMGB2, IL7R, NPTN, SMAD3, CCR6, HSPE1, BANK1, TXN, LCP2, CYB5A, FGFR2, YWHAE, CCT6A, CDC37, TP53I3, PIK3R1, MRPL3, AGER, MAGEH1, TLE2, SSBP1, C1QBP, GANAB, INTS1, EIF2S2, OASL, LYL1, CLIC1, FOLR1, GALNT2, S100A10, B3GNT3, LCK, SELENBP1, LPGAT1, LEF1, SSRP1, HPGDS, PCF11, CHPF, SNRPE, FBP1, HNRNPA0, PRKCB, KLF4, MAOA, HMGA1, HSP90AA1, CD28, CCT2, SORD, DDIT4, PABPC1, MFNG, CANT1, NME4, UBE2S, RAD23B, FHL2, PHF1, N4BP2L2, ALDH2, SULT2B1, MGAT4A, GAPDH, TXNRD1, BLVRB, NPC2, GALNT3, RDX, SLC44A1, LARP1, GPX3, BTK, TWF1, EIF4G1, MYO6, DPP4, LPCAT1, ANGPTL4, HNRNPM, TRIM28, TRIM22, EPHA2, RAC1, ENY2, SFN, TRIM29, PTTG1IP, DYNLL1, TPD52L2, RORA, SLC6A8, EIF3D, F12, PARM1, VDAC1, EGLN3, ANXA2, ID1, DTYMK, MARK2, LAT, SNF8, CPA3, IRF8, IFT57
Column: 12967_2024_5138_MOESM2_ESM.xlsx-Table_S4-Table_S4_299_MMR_genes_after_performed_univariate_Cox_regression

Genes (31): GPX3, HTATIP2, IKZF3, ENY2, PHF1, GPC1, BEX4, XRCC6, GALNT2, SERPINH1, LGR4, SAT1, VDAC1, PTPN6, ACTB, LDHA, GOLPH3, EPHX1, ENTPD1, SMAD3, MYLIP, CHKA, MYO6, LITAF, CD19, BTK, PHF14, CCDC85B, TRIM28, BIRC3, SHC1
Column: 12967_2024_5138_MOESM2_ESM.xlsx-Table_S8-Table_S8_31_genes_after_performed_LASSO

Genes (2242): AMD1, PSEN1, CDK4, SCN8A, CMPK1, DHRS4, VKORC1, CKMT2, ASPA, PLOD2, EP300, CYP26A1, TXNDC12, KCNH4, RARRES1, SLC2A2, XDH, DHRS3, GLYATL2, NDUFB2, GATM, PTGS1, MGMT, NT5E, MMP11, HDAC8, GRM5, NFATC1, SMS, GPBAR1, PIP5K1C, TBXAS1, SLC13A1, NDUFV3, VDR, DDX6, GRIN2B, GRIK5, P4HA1, COX6A2, PFAS, IMPDH2, S100P, GSTT1, RALB, S100A13, GOT1, SLC2A1, GLI2, HTR7, POLB, PHF8, ANPEP, SCNN1G, COX5A, ADRA1A, KCNK9, TLR8, MMP7, RET, PLCB3, GJC1, CYP4A11, HDAC1, CA8, GRIA3, GPR119, RXRG, SERPINC1, TREM1, IL17A, MARK1, TPK1, KCNC4, HDAC7, GAK, HTR3A, SLC1A5, AGER, PADI4, KCNA7, INS, PAH, FABP4, GGCX, RARB, MPO, MAP4, AKR1C1, KCNB1, CDKN1A, MAPK8, CYP2A13, CHRNB4, CPQ, OAZ1, DGAT1, DDR1, PLA2G4A, SRD5A1, RPL23A, RAPGEF3, PSMD1, HTR2C, TRPA1, C5AR1, BIRC2, RPL37, NDUFAB1, FDFT1, PIK3CG, CDC7, KCNS1, PRKAR2B, ADRA1D, ADH1B, NTSR1, RDH5, FOLH1, CFD, CA5A, ACE2, KCNQ4, RXRB, SLC25A12, KCNK4, TOP1, SMO, DPP7, KDM5D, CHRFAM7A, HCN2, NOXO1, CHIT1, EIF2A, ACADS, ALDH9A1, GRK3, GPR143, SRPK2, TTK, ATP1A2, SERPINE1, GJA4, MC3R, MBTPS1, FASN, GJA9, HPGDS, SSTR4, OXER1, CTPS1, KHK, JAK2, HRH3, SCN11A, CA6, BAZ2A, SLC29A4, ADK, PRKAA2, MTHFR, KCNG1, UGT1A1, CRY1, EGLN2, GRIN1, RPL19, INSRR, GCLC, KDM7A, NTRK2, HNMT, HMGCS2, ABHD6, PTPN6, GRIN3A, NAMPT, EGLN3, NDUFA10, GMPS, TGFB1, EGF, GJB4, RBP1, SLC6A12, CXCR2, MAPK9, ADGRG3, DHPS, PLA2G2E, AFG3L2, PIEZO1, ASS1, AMT, LIPE, ABCA1, SLC6A9, SNCA, DGKA, PSMB1, BCL2L1, PSAT1, NR1H4, GFUS, VARS1, GBF1, NR3C2, PSMB7, UCP2, MMP15, NPY2R, UCKL1, GALE, BBOX1, PPIH, PDE3B, PDE9A, AARS2, LSS, DAGLA, ITGB1, IKBKB, IHH, IGSF10, POLD1, AXIN1, GRID1, PRKX, EZH2, ENPEP, NALCN, SLCO1C1, CATSPER3, CALR, PDE4C, KCNG4, FDPS, CNGA3, DARS2, CDK2, GJC2, ACVRL1, SLC18A2, DPP4, SERPIND1, GJD4, BLVRB, CTDSP1, POLA2, EIF4G1, SLC12A4, HAO1, GRPR, PDHA1, ARPC3, ENPP2, FNTB, NEDD4, CHRNA6, CYP19A1, EED, ABCC1, MT-ND1, ACTR2, TXN, P2RX7, HCAR1, OXTR, KRTAP5-2, AZGP1, PSMA1, BCL2, BRD9, LCMT1, GSTA3, CHRM5, P3H2, CXCL8, LRAT, HGS, GPX4, NDUFA7, GJA1, ASMT, SOD1, ATP4B, SMAD3, PYCR1, TRPV3, GPR84, ATP4A, SLC12A3, PSMD2, NNMT, ATP5F1B, NDUFV2, SLC16A4, PKD2L1, KIT, SLC5A3, DRD5, ERBB2, DHODH, CACNG4, NPY5R, GPR18, PYCR3, EPHA10, ELOVL4, SCN3B, NPSR1, GART, FPR2, GBA1, PFKFB3, SLC6A8, TLR1, NFKBIA, PI4K2B, GSTM5, PREP, BRD3, ATP5F1D, SLC38A5, EHHADH, MAP2, SCN2A, P3H1, TRPV4, IL6, ADRB3, BRAF, ADRA2B, BRPF1, SORT1, RORB, KDM4B, FES, L3MBTL3, MLNR, ABCB4, GSTP1, CTSB, ADAM17, TNFSF13B, SRC, KCNH3, KCNN4, NCF4, ITPA, CHRM4, CYB5R1, LCT, AVPR2, KCNA4, KRT12, ITGB7, CACNA1G, SPTLC2, PTGR1, OAT, SLC12A5, GSR, CTSK, MT-ND6, CCKAR, IL5RA, HSD17B2, TP53, TGFBR2, ADCY5, DYRK1B, TRPV5, NRP1, S1PR4, KCNJ5, NEUROD1, PRMT5, ACACB, NR5A2, SLC12A2, PI4KB, CALCR, AGTR1, HBA1, GSK3B, GPT2, UCHL5, BIRC5, CACNA2D2, CACNB1, TPMT, TYR, SERPINA6, PIKFYVE, PTGR2, GANC, GAPDHS, AKT1, S1PR3, GRIA4, NR3C1, CYSLTR2, SIRT1, AGXT2, IL12A, MAP3K8, PKN1, DCK, PIK3CD, ALPL, KDM5A, HDAC2, AVPR1B, RENBP, PDE6B, SLC18A3, FFAR4, EDNRB, ITGB2, NAGPA, ANXA5, PDE6G, SCN1A, MST1R, PRSS1, RHO, GPX6, TNKS, ALDH1A2, MTAP, WNT5A, TUBB2A, FGFR3, PDE4D, CACNA1B, CYP27B1, GJA10, TUBB6, KARS1, PDGFD, PGGT1B, PIPOX, AVPR1A, POR, PRKAG1, P4HTM, KCNJ8, UGDH, ITGB6, HINT1, SPHK2, PYGM, P4HA2, MCCC2, CTSD, DRD2, ALK, SLC16A7, M6PR, DKK1, F2R, TAAR1, MERTK, SLC8A1, PPIC, CYP17A1, SULT2B1, PDE8B, PLAU, PAM, RDH12, SLC6A1, LIF, ADH1A, KDM1A, SGPL1, ARPC2, SGK3, HTR1E, CBS, TACR1, F10, MME, ARF1, MT-ND3, MMP10, RPS6KA2, PARP1, CYP2D6, GPX5, FGG, RPS6KA3, CACNA1C, KCNK12, SLC15A2, SMURF2, RIPK1, CSF2RB, OXT, GAD1, EPHA1, PLD2, L3HYPDH, AARS1, PDE10A, PTK6, MTNR1A, HMGCR, GLRB, HSPA8, NDUFA5, PRKCI, USP7, NDUFC2, PPP3CA, GRIA1, CERK, APEX1, KCNG2, LPAR3, LYN, NOS3, GLB1, PTK2B, GABRB3, PDPK1, TNFSF11, ITGA2B, GCK, TRPC5, SDSL, ALDH4A1, SLC3A1, HABP2, TLR4, FGF1, PLK4, GADL1, PDE6D, KCNN2, PTPRE, BCL2L2, AKR1C2, TFF2, SCN2B, PPM1D, CCR4, TRPM3, CMA1, F2RL1, NDUFA6, PRKG1, SLC13A2, MAP3K1, APP, F13A1, CHRNB2, PAK1, CRH, S100A12, ADH5, BCR, TXK, AKR1B10, NDUFB4, FADS2, GPRC5A, HCK, HAPLN4, NDUFB9, POLE, GLYATL1, SLC22A8, ABCC2, KCNK15, ROCK2, TEK, PLK3, CAD, P2RY4, RAC1, PTPN1, CKMT1A, SELE, ABCG2, PLK2, AGXT, DRD4, KCNK18, UTRN, CKB, POLE2, GRM1, OPRM1, PRC1, GAPDH, MAP3K2, ITGA5, SLC7A1, CSF1R, GAST, CSNK2A1, RPL8, PSMB6, DIO1, SLC36A2, COX5B, SDHC, IFNG, ACADSB, L3MBTL1, SLC7A3, AZIN2, CDA, SLC25A4, TAT, RPS6KA1, EPHA6, CEL, KCNMB3, FFAR1, COX6B1, DARS1, PLA2G2A, PGF, KCNT2, CTNNB1, SPR, PLCL1, SLC6A14, BRDT, SLCO1A2, CYP2C9, APH1B, PTGDR, SIRT2, KDM4E, GJB2, RGS4, CLCN3, EIF2AK4, PTGER1, BIRC3, NPR1, UCK2, CA2, CHRND, LCK, RFK, HAPLN1, SEC14L2, SCN3A, RPS6KA6, GNMT, CYP3A7, UBE2N, PTGIR, CTSL, MTHFD1, HCAR2, YES1, PSMA5, ALDH3A2, CLCNKA, GPR139, CYP2A6, ACAD8, TRPV1, KCNN3, FABP6, GPR35, PANX1, NOX4, ACSS1, LIMK1, GCSH, ACY1, HDC, PARP3, NADSYN1, AMY2B, PHOSPHO1, WAS, CLCA1, GNAS, ADSS1, SLCO2B1, ACTB, TYMP, TAOK2, GSS, WDR5, P2RY12, GABRR3, ODC1, SMAD2, MGAM, HSD17B8, ENOX2, MTHFD2, THRA, RPL23, PRDX5, RHOA, COX8A, COXFA4L2, CYP1B1, PRKACA, KDM5C, TACC3, GHSR, TUBB4A, PSMA3, CELA1, PCYT1A, MUC2, NFS1, GPR12, SLC5A11, BMP1, RPS6KB1, TNF, SLC16A3, GCAT, SLC9A1, LTA4H, KCNC2, PI3, DCLK2, FTCD, RAMP1, CENPE, NOS1, PAPOLA, GJB7, HDAC4, IKBKG, S100A2, FSHR, SHMT1, SIRT3, ATP5F1A, MGST2, G6PD, TOP1MT, KCNJ1, PSMB3, MYLK, ORM2, MT-ND2, GPX8, KCND1, AADACL2, MT-ND4, DLD, ELANE, EHMT1, WEE1, TRDMT1, FGFR2, SLC2A4, ERO1B, NDUFA11, PDHB, BGLAP, POU2F2, RALA, PPIG, FYN, GLUD2, PLK1, HRH2, CYCS, TNNC1, CARS1, IMPA1, UGCG, LIAS, NDUFA12, GJE1, AURKB, CHRNA4, ATP1B3, OXGR1, ANO1, JAK1, PRNP, CDKL2, OPRK1, PNLIP, FKBP1A, HAGH, PDE7A, PSMA8, DYRK1A, TLR9, IARS2, SV2A, RIPK2, KCNJ10, BRS3, RAB9A, CDK7, RNASE3, PTGFR, CSNK1G2, EGLN1, MMP28, B4GALT2, SGK1, STAT5B, GRIK1, WARS1, FADS1, KMO, PADI2, LTB4R2, DDR2, ITPR3, CYP11A1, KCNJ6, GABRA6, PIM3, NDUFA3, FRK, CA4, GET3, B4GALT3, ITK, WARS2, PCCA, PRKAA1, GABRG1, RAD51, MAT2A, AMHR2, PLG, CDC25B, EPHB3, USP1, ADRB1, HSD3B1, ESRRG, CNR2, H6PD, HTR4, PNKP, TAS1R2, PPIA, DMPK, SNU13, AADAT, SLC2A3, ALAD, ATP6V1C1, BMPR1A, KCNMA1, PRLR, HHAT, KCNK10, ACVR1, CASP8, NAT10, BTRC, ATP5F1C, CDK5R1, SEC14L3, RSL24D1, KCNJ11, NEU1, LIMK2, PSMB2, HPD, SPHK1, JAK3, FGFR1, CACNB4, ACKR3, SSTR1, TUBA1A, COX7C, GRM7, KRAS, GGPS1, SLC22A11, OAZ3, CDK9, MAP3K11, DAPK3, GHR, KYNU, MC1R, IARS1, GANAB, ACVR1C, ITGAL, NDUFA8, KCNV2, CSF1, SIGLEC1, PRKCD, SULT2A1, PRODH, MBL2, MAP1A, LIPT1, DMD, NTSR2, CHD1, CXCR4, NPC1L1, SLC23A2, CCND1, HAL, CACNA2D3, IDO1, ERBB4, CRY2, TRPC6, LCMT2, DLAT, MMP12, PLCG2, TRPC7, POU5F1, PRKCZ, CHRNE, PTPMT1, CACNG5, HDAC10, HPN, MTRR, CA11, HBG1, LPA, CACNB2, SERPINB3, SRR, SLC25A6, TUBA3C, SLC5A1, CES3, PDE11A, AXL, PON1, ALPG, TK2, CA9, DDC, CYBA, HCRTR1, ADRA2C, NDC80, SHMT2, CLK4, KDM4C, ALKBH2, UCP1, P2RY10, GUCY1A1, SLC7A4, SIRT5, LTC4S, DNM2, BAAT, KDM3A, ME3, GPI, AQP9, USP2, ACAT2, HMGB1, HTR6, MT-CO3, ATP2A1, PDHA2, CSNK2A2, KCNK13, ALDH6A1, ASNS, ARG1, MKNK2, HSD17B6, SLC47A2, NDUFS1, PGR, TUBD1, CPB1, HNF4A, AKR1C4, NFE2L2, LIG1, CA1, CYP3A4, SCN5A, SLC22A6, MAPK12, GRIN2C, TTR, PLA2G1B, GRIN2D, GABRG2, PARS2, SLC25A22, GRM4, DDAH2, ALDH1A1, BDH1, CYP2B6, RARG, PRKCE, TNFSF10, SLC6A13, UGT1A9, PLCG1, HMMR, KIF11, PTPN2, NAGK, CYP21A2, POLR2A, PTGER4, LGSN, STS, CHRNB1, PTPN11, PLOD3, PTPRS, BRD1, AKR1B1, TYK2, RDH11, PTGIS, CACNA1H, GP9, KCNH1, QPRT, GRM6, CYB5R3, SRF, MYD88, CACNA1A, DAO, PDE6A, SSTR2, KCNMB4, DNM1L, SPIRE2, NPY1R, CACNB3, TYMS, ASRGL1, GLRA3, SLC1A6, GPR39, ASIC1, BIRC7, SEC14L4, MC2R, AKR1C3, SLC29A1, MAP2K1, S1PR2, PTGDR2, CPA2, AKR1A1, PRKAR1A, MGLL, PIK3R1, MCCC1, LIPF, MYBPC3, PKIA, CCNA2, RBP3, GLP1R, GCGR, PNP, HSD11B1, FLT1, GLRA2, KCNA5, NGFR, ABCB1, PRMT3, FBP1, ACP1, ORM1, NRAS, PDE4B, LDHB, CCKBR, ADSS2, SLC12A1, CPS1, SCLY, GFER, CALCA, SOAT2, BMP2, PTAFR, MAOA, FXYD2, FCGR1A, CDK3, EEF2, PLPBP, SORD, GABRG3, KCNA1, PRKCH, NDUFS3, CSK, PDE8A, ITGAV, CHRNA10, KIF18A, ALOX5, PSMB10, PASK, IL5, PSMA6, SLC1A7, AGTR2, GSTM3, PPARD, IGF1R, OPRD1, SMOX, NDUFB10, STK17B, ESRRA, ALDH3A1, RPS6KA5, ALDH1L1, CACNA1E, PGD, ALDH7A1, COL1A1, GABRB2, GLDC, TUBB8, CACNA1D, NNT, GHRHR, HSPA1A, FDX1, NTRK3, XPO1, MMP3, PDGFRB, ACAA2, P2RY11, CYP2J2, LDHC, ABAT, GSK3A, CACNG7, CXCR1, CALCRL, CSNK1G3, NCOA2, MMP23B, COX4I1, PRKCG, CHRNG, USP14, PROZ, ASIC2, CATSPER4, ADORA3, FABP2, PSMA4, TUBA3E, APC, MAP3K10, GABBR2, KCNH7, PNPO, KCNA6, EDNRA, GLS, GCDH, GSTM4, GLRX, CACNA1F, GRM3, ACSL3, OGFOD1, HIF1AN, MARK3, KCNN1, CRBN, UGT3A1, KCNK6, SQLE, MMP9, ADAM28, MDH1, GSTA4, GABRP, PIM1, KCNJ3, ACO2, OGDH, AOC3, BCAT2, CYP11B1, SEPSECS, CD55, ATP6V1A, CHRNA7, COX7A1, RAC2, ATIC, REG1A, DNMT1, SIGMAR1, GUCY2C, USP10, EPHA8, ABCC9, NAGLU, BDKRB2, PRKCQ, HBB, GSTO1, RPL11, ADCY2, GABRE, CDK5, ATP1B1, NDUFA1, F12, KCNC3, KCNH8, SLCO1B3, PRMT1, AURKA, GPR17, GPT, GLI1, CRYZ, STAT3, GRID2, SDHA, SLC15A1, HTR1D, MCOLN3, ACLY, PKLR, BTK, CRAT, KCNJ12, F2, TUBA3D, SLC1A4, IDH3A, RNPEP, EIF2AK3, AR, SENP2, CARM1, LDHA, RRM1, CAMK4, OXCT2, TNK1, MPL, PIK3CB, POLE3, PI4K2A, B4GALT4, LDLR, ARAF, CKM, RXRA, ALB, CXCR3, P2RX3, IL4I1, RPS6KA4, RLBP1, NEK11, AQP1, IL3, LARS1, F9, MT-CO1, CDC42, HRH1, NDUFS4, CCNE1, IDH3B, SLK, SLC13A3, OXCT1, SDHD, GPD1, MELK, KCNQ5, HPGD, TXNRD1, EIF4E, LHCGR, EPHX2, HSD3B2, TUBB4B, CHRNA1, KCNC1, PPCDC, PLOD1, ZACN, ACTA1, DOT1L, MAP2K7, NCF2, PHGDH, PDE4A, NPPB, NDUFS5, ELN, ALAS2, RPS2, TUBA4A, MAP2K5, FOLR2, CCNB1, FGR, CYP2C18, CA12, MAN1B1, PYGL, STK10, RELA, TPH1, NCOA1, ABCG1, GATB, KAT2A, KCNQ1, COX7B, ADH1C, KCNMB2, ESR2, ALOX15B, SUCLA2, TBXA2R, HMOX2, PDXK, HADHA, GOT2, PKN2, PTGS2, GNG2, GPER1, GUCY1A2, NDUFC1, STK33, ANXA1, PLCD1, BMX, SRD5A2, NAE1, CHRM2, KCNH6, CNR1, IL12B, PIK3C3, GPR55, CA3, ERN1, SDHB, SLC15A4, LPAR5, SLC1A2, CHEK2, KDM2A, FGF2, P2RY13, KCNJ4, TLR7, P2RY1, NTRK1, SSTR5, CDK1, CLK3, TLR3, FPR1, JUN, GRIK2, PIM2, RRM2B, ALOX12, KCNB2, LPAR2, FOLR3, GABRA5, SLC6A5, PADI1, GLO1, MMP20, RYR3, SHBG, GABRQ, ASPH, HSP90AB1, SLC25A2, CTSS, KCND3, IDE, PDE6H, PADI3, NMBR, KCNJ13, PTPN4, SHH, CYP7A1, CLCNKB, TARS2, SLC22A12, GRIN2A, CACNG8, ADORA1, KEAP1, A2M, SCD, ACVR1B, MMP21, RYR1, AOX1, GABRR1, EPHA7, NGF, CCL7, ALDH18A1, MC4R, AMY1A, MAPK13, SLC6A2, USP9X, GABRA3, SLC6A7, ABCB11, LRP2, STK24, MAP3K7, TUBE1, SDS, LARS2, CD38, PPARG, MTTP, RRM2, HK2, TH, AURKC, CTSV, PAK6, NPBWR1, NR2C2, CA10, PHYKPL, LPL, MYC, LYPLA1, PARP15, PDXP, DBH, DRD3, KCNJ14, MMP13, KYAT3, HS3ST3A1, HIBCH, PSMB8, PTGES, CASP3, PPAT, GJB1, C8G, SLC25A10, GJA5, PDE3A, HTR1B, TRIO, COMT, MOCOS, P2RY2, BLK, ERBB3, GAA, PECR, IVD, HIPK3, EPHA2, MMP8, MGST3, CXCL2, PLD1, SLC16A1, SMN1, KAT5, CSNK1A1, CHUK, GGT1, KCNQ3, DDAH1, TRHR, ACHE, HAO2, KCNS3, NARS1, SELP, S1PR5, FFAR2, MAPT, STMN4, CCR3, RORA, PDXDC1, TAC1, LY96, HSP90B1, CPA1, SLC7A9, GPX3, EPHA5, BRD2, GAMT, CRHR1, CS, MT-ND5, MALT1, ADORA2B, GPRC6A, GSTA5, FAAH2, DGAT2, DPYD, PTK2, ROS1, EARS2, MCHR1, CHRM1, ATP1B2, KCNQ2, ALDH3B1, STK17A, FGFR4, GLYAT, BACE1, AKT2, MMP27, SRPK1, FLNA, CHRNA3, UCP3, GABRD, TCF4, GJC3, AHR, ENPP1, CAMK1D, LAP3, SLC7A8, ATOX1, GJD3, CTSC, AASS, F7, CDK8, PSENEN, CSNK1E, CALM1, CHRNA9, CCR5, SUCLG1, DRD1, PARP2, LDHAL6B, CFTR, MGST1, SLC19A1, CYP3A43, ADCY1, NDUFA9, TUBB2B, ADH4, ERO1A, SLC25A5, DNMT3A, MIF, GPX7, PI4KA, MMACHC, SLC46A1, PDK1, MAT1A, GRK2, MMP19, DBI, NR0B1, INPP5D, MAP3K6, FDXR, TPH2, ARPC4, ITGB3, GJB3, PADI6, ACAN, MAPK1, LPAR1, MRE11, ALDH1A3, TARS1, PRKAB1, HDAC9, ME2, KLF4, TRPC4, CYP2C19, EHMT2, HADH, CANT1, GAD2, ACAT1, SCN7A, CAT, SULT1E1, HSD17B4, PANX3, GABRA4, NR1I2, STAT1, GSTK1, PAK5, RGS8, ADRA1B, HRAS, PSMA2, NDUFS2, CLCN7, CDC25C, KRT7, ALDH5A1, RYR2, ADIPOR2, NCOR2, KCNA2, PCCB, PYCR2, NOX1, ATP1A3, CDH5, CCR1, TERT, CLCN2, SLC25A13, ATR, RAF1, GRIN3B, SOD2, TRPV6, CATSPER2, C1QBP, SGK2, NR1I3, MT-CO2, SLC32A1, PLCB2, TRPM6, CACNG2, NR1H2, NARS2, PCTP, KCNK3, HCN1, SLC37A4, ACSS2, DLG4, MMP2, DAGLB, BRD4, HSD17B10, NDUFB8, HLCS, NLRP3, TUBB1, GRIK3, PCYT1B, TPP2, CDH2, NQO2, MAP3K9, HTR2A, PLAUR, CETP, ENTPD3, GABRR2, EPRS1, IRAK4, AKR1D1, INSR, SCNN1D, CPT1A, BCAT1, ATP5PB, CAMK2A, HSD11B2, TRPM5, ADRB2, ABL1, HTR3B, APAF1, CTH, GLUD1, GJB6, TRPM7, RAPGEF4, FLT3, PPP2CA, PPIB, TRPC3, HSD17B1, RPL13A, ZNF215, ASL, S100A4, PDK2, ASIC3, MDM2, NDUFA13, EWSR1, CA7, TUBA1B, RORC, PSMB9, TOP2A, P3H3, LYZ, ITGA4, SLC15A3, SSTR3, B2M, DHFR, MRGPRX1, KCNV1, SMYD2, ANG, PSMB11, COX6C, CTSG, MAPK7, IDH1, GLS2, NFKB2, PRDX2, CYP1A1, PKD1, TOP2B, EPHB2, FAAH, FGA, GJA3, TACR3, SLC7A2, CRHR2, PRKAB2, CCR9, INCENP, CARS2, ALDH2, KCND2, B4GALT1, TUBB, GABRB1, BCHE, SLC16A5, ABL2, VDAC2, FLT4, MMP26, PIK3CA, HCN4, TNNC2, HASPIN, CLK1, AIFM1, HCRT, SLC1A1, PIK3R3, CD274, TACR2, AMY2A, GSTM1, ALDH1B1, NSDHL, GABBR1, GJA8, MTR, MAP2K2, SPTLC3, PPIF, EPHA3, CACNG6, SCN4B, CDK6, ROCK1, CPT2, SCNN1B, THRB, CDO1, CHEK1, GSTO2, EBP, NQO1, CYP3A5, PLAT, ATP2A2, SLC18A1, RDH8, KYAT1, CTNS, BHMT, PIK3R2, PDE7B, RIDA, FLI1, CES1, THNSL1, UTS2R, MYLK2, WASL, NDUFS8, RNASE1, CTSF, GSTA2, SPTLC1, OGFOD2, GLRX2, HARS1, PDE6C, CACNA1I, MAPK10, NDUFB3, KCNF1, PORCN, KCTD8, TSPO, IGF2R, CYP2C8, PDE1A, PPP3R2, ACOX1, MMP16, SUCNR1, HMOX1, VCAM1, CYP1A2, RBP4, NDUFS7, CATSPER1, YARS1, HTR5A, KCTD12, TUBA8, BHMT2, CTSA, MMUT, DNPEP, C1R, SLC16A6, PTGER2, ITPR1, KCNA3, CA13, ARPC5, EPHB4, PDGFRA, ACE, ADA, CACNA2D4, MMP17, EIF5A, NDUFB1, CASR, VCAN, PC, RDH14, PDE2A, TRPV2, SLC5A6, PBRM1, SLC36A1, HSPB1, IDH3G, ATP1A4, SYK, P2RY6, CAMK2G, CYBB, CD44, PAK2, HTR2B, ADIPOR1, CBR1, BLVRA, MAPK14, ARPC1B, HCRTR2, GABRA1, RETSAT, GSTZ1, HDAC11, KDR, HDAC3, PDE1C, EIF2S1, ITGA2, MMP24, KCNH2, KCNG3, KDM6A, PROC, SMARCA4, SLC25A15, NDUFS6, SLC6A3, NT5C2, SCNN1A, PGRMC1, NEU2, SLC19A2, HSD17B7, NISCH, TGFBR1, CHRNA2, HAPLN3, CHAT, GJD2, SLC6A4, MTFMT, GUCY1B1, MYH2, MET, OAZ2, PSMB5, CAMLG, S100A1, KCNJ15, TRPM4, HIBADH, ITPR2, PRKCA, SFRP1, CA5B, MTOR, FURIN, GSTM2, SELL, SAA1, TYRO3, DPEP1, DCN, HSPA5, CCL8, APH1A, IL1B, ICAM1, PLEKHA1, EPHA4, CACNG3, WWP1, HTR1A, RTCB, CYSLTR1, NFKB1, CCL2, NCAN, SLC25A18, SLC7A11, NPEPPS, CALY, FNTA, PSMA7, CSAD, SLC38A3, CLCN1, SLC5A2, SLC23A1, MMP1, NDUFB7, ADORA2A, CPT1B, KCNK1, PRKAG2, TUBB3, RPL26L1, SLC47A1, LTB4R, HSD17B3, POLE4, TPO, PSMB4, PLA2G6, ALAS1, TRPC1, MAN2A1, ALOX5AP, TSSK1B, FPGS, FFAR3, ADAMTS5, KCTD16, HCAR3, POMC, KCNE1, RARA, NOS2, MMP14, ESD, SIK1, BMPR1B, RPL15, SLC19A3, PRMT6, PAK3, SCN4A, PDE5A, GLUL, HTR1F, MAP4K5, GLRA1, NAGS, EGFR, SUCLG2, TMLHE, GABRA2, MC5R, EPAS1, P4HB, ME1, GM2A, SOAT1, CBFB, CHRNB3, BST1, GJB5, NDUFV1, ACACA, NCF1, METAP2, SLC1A3, CDIPT, IDH2, QDPR, STK4, AOC1, PYGB, PTGER3, NR5A1, AHCY, NDUFA2, VEGFA, NUAK2, YARS2, ALDH3B2, LIG3, SLCO1B1, TUBA1C, CDC42BPA, PPARA, MAPK3, MMAA, SCN1B, ABCC8, PKMYT1, TRPM8, GRIA2, RHOC, HDAC5, CREB1, CYP2E1, TUBG1, GPX1, LTF, FECH, SH2B3, MAPKAPK2, FOXM1, IL10, NUAK1, SLC6A11, EPHB6, KCNMB1, MCL1, B3GAT1, P2RX4, REN, ARG2, VCP, MAP3K5, CACNG1, TLR2, KCNH5, CDC25A, GNRHR, PPP2CB, SI, BRPF3, CACNA2D1, GNRH1, EPX, DNMT3B, SST, UBA3, PHYH, CYP51A1, MRTFA, PROS1, DNM1, NUDT1, SRMS, SLC10A2, ADRA2A, OPRL1, HPRT1, NEIL1, CYP11B2, PKM, CACNA1S, ESRRB, TRPM2, ACSL4, HCN3, ACTR3, GRM8, SLC52A2, CREBBP, GRM2, MTNR1B, PAICS, KCNA10, BAX, APRT, CYTH2, LRRK2, RPL3, SMPD1, MAPK11, PRKDC, TNKS2, SCN10A, PDE1B, NDUFB6, SLC5A8, CASP1, BAZ2B, PRKCB, SLC16A2, PSEN2, RAC3, USP13, MAOB, ATM, RPL10L, LSM6, CCR2, ATP1A1, PKD2, S100B, COXFA4, GCLM, HRH4, HBE1, ACSL1, DHCR7, OPLAH, ACY3, LDHAL6A, HDAC6, HSP90AA1, ACADM, OTC, MT-ND4L, MAPK8IP1, CDK15, SLC10A1, IRF3, GPX2, OGA, KCNS2, VKORC1L1, PLA2G7, TNK2, MDM4, KDM6B, MDH2, KAT2B, CA14, EPHB1, CHRM3, ESR1, KDM4A, CSNK1D, BDKRB1, PRKAG3, TGM2, CHRNA5, VWF, HIF1A, ADH7, MSMO1, PANX2, GSTA1, MKNK1, HLA-A, TPSAB1, ATP2C1, MMP25, PAK4, GRIK4, FGB, DHH, RDH13, AKT3, UGT1A6, ALKBH3, NDUFB5, POLA1, S1PR1, NR1H3, KCNK2, SLC16A8, IMPDH1, SCN9A, THBD, XIAP
Column: 12967_2024_5138_MOESM2_ESM.xlsx-Table_S9-Unnamed_1

Paper: PMC11017668 (part 1 of 2)
